Gene lists read by software from the paper's tables and supplementary files (Rummagene). Names were converted to human gene symbols, whatever the organism studied; row order is not kept.

Genes (6): C3, CD1A, SLC25A5, C2, C4A, CD4
Column: WJCC-8-4051.nxml--Case
Caption: 7 and the control group (n = 4). The mean age of patients was 31.**2**  Baseline clinical information of patients and the results after treatmentNTFVTFVTT

Paper: PMC7520784
